Paper: PMC11829009
Source: Rummagene, which extracts columns of genes from supplementary tables. Genes are given as human symbols even where the study used another organism, and not in the table's order.

Column: 41467_2025_56931_MOESM3_ESM.xlsx-NKG7-IP_CD8_Filtered-Unnamed_11
Genes (431): ABCC1, ACAD9, ACADM, ACAP2, ACAT1, ACTB, ACTR1A, ACTR1B, AGK, AGPAT1, AHNAK, AIFM1, ALDOA, ALG5, ANKFY1, ANKRD13A, AP3B1, AP3D1, AP3S1, APMAP, ARF4, ARF5, ARL6IP5, ATP1A1, ATP1B3, ATP2A2, ATP6V0D1, AUP1, BYSL, C1QBP, CANX, CBR1, CCT3, CCT4, CCT5, CCT6A, CCT7, CCT8, CDK2, CDS2, CERS2, CISD1, CISD2, CLCC1, CLPTM1, CLPTM1L, CLTC, CNNM3, CNP, COA3, COA5, COPA, COPB1, COPB2, COPE, COX4I1, COX5A, COX6C, CYB5R1, CYC1, DAP3, DCTN2, DDB1, DDOST, DDX1, DDX17, DDX3X, DDX3Y, DDX46, DDX5, DERL1, DHCR7, DHX9, DLAT, DNAJA1, DNAJA2, DNAJA3, DNAJB1, DNAJB6, DNAJC19, DNAJC8, DPM1, DRG1, EBP, EEF1B2, EEF1D, EEF1G, EEF2, EFTUD2, EIF3A, EIF3B, EIF3D, EIF3E, EIF3F, EIF3G, EIF3I, EIF3K, EIF3L, EIF3M, EIF4A1, EIF4B, EIF4E, EIF4G2, EIF4H, EMD, ERGIC1, ERH, ESYT1, FAF2, FAM162A, FLNA, FLNB, FLOT2, FYN, GNB1, GOSR1, GPD2, GTF2B, GTF2F1, GTF2I, HACL2, HADHA, HADHB, HLA-C, HNRNPA2B1, HNRNPH1, HNRNPK, HNRNPM, HNRNPU, HSD17B12, HSP90AA1, HSP90AB1, HSPA8, HSPA9, HSPB1, HSPBP1, HSPD1, HTATSF1, IPO7, IPO8, IVNS1ABP, JAGN1, JUP, LAMTOR1, LBR, LCLAT1, LDHB, LEMD2, LENG1, LMAN2, LRPPRC, LRRC59, LYN, MBOAT7, MFAP1, MOGS, MRPL17, MRPL38, MRPL41, MRPS17, MRPS18B, MRPS22, MRPS23, MRPS26, MRPS28, MRPS31, MRPS34, MRPS7, MRPS9, MYCBP, NACA, NAMPT, NAP1L1, NCLN, NDUFA13, NDUFA5, NDUFA6, NDUFA8, NDUFA9, NDUFAF4, NDUFB10, NDUFB11, NDUFS2, NDUFS3, NDUFS8, NME1, NOB1, NONO, NPC1, NPLOC4, NPM1, NSF, NT5C3A, NTPCR, NUCKS1, OAT, OXA1L, PABPC1, PABPC4, PCBP1, PEX11B, PGRMC1, PHB2, PHF5A, PHGDH, PIGS, PIGT, PPIL1, PPIL3, PPIL4, PPM1A, PPM1B, PRDX1, PREB, PRKAR1A, PRMT5, PRPF19, PRPF31, PRPF8, PRPS1, PRPS2, PRPSAP1, PRPSAP2, PRRC2A, PSMA1, PSMA3, PSMA4, PSMA5, PSMB1, PSMB2, PSMB6, PSMB7, PSMC1, PSMC2, PSMC3, PSMC4, PSMC5, PSMD1, PSMD11, PSMD12, PSMD13, PSMD2, PSMD3, PSMD6, PSMD8, PTGES2, PYCR2, RAB9A, RABL3, RAVER1, RBBP7, RBM10, RBM17, RBMX, RBMXL1, RCC2, RCL1, RCN1, RCN2, RER1, RFC3, RFC4, RFC5, RFT1, RNH1, ROCK1, RPL10, RPL12, RPL13, RPL15, RPL17, RPL18, RPL18A, RPL19, RPL21, RPL23A, RPL24, RPL26L1, RPL27, RPL27A, RPL3, RPL30, RPL31, RPL32, RPL34, RPL35, RPL37A, RPL4, RPL5, RPL6, RPL7, RPL7A, RPL8, RPLP2, RPN1, RPN2, RPS10, RPS11, RPS12, RPS13, RPS14, RPS15, RPS15A, RPS16, RPS18, RPS19, RPS2, RPS20, RPS23, RPS28, RPS3, RPS3A, RPS4X, RPS4Y1, RPS6, RPS7, RPS8, RPS9, RTCB, RTN3, RUVBL1, RUVBL2, SCAMP2, SCAMP3, SCFD1, SEC22B, SEC63, SERF2, SF3A1, SF3A3, SF3B1, SF3B3, SF3B4, SF3B5, SF3B6, SFPQ, SIGMAR1, SLC15A4, SLC16A1, SLC25A11, SLC25A13, SLC25A22, SLC25A3, SLC25A4, SLC25A5, SLC25A6, SLC35B2, SLC38A1, SLC3A2, SLIRP, SNRPA1, SNRPB2, SNRPC, SNRPD1, SNRPD2, SNRPD3, SNRPE, SNRPF, SNW1, SOAT1, SPTAN1, SPTBN1, SPTLC1, SRPK1, SRPRB, SRRT, SRSF1, SRSF2, SSR1, SSR4, SSRP1, STARD3, STIP1, STK38, STK38L, STOM, STOML2, STT3A, STUB1, STX12, STX7, STXBP3, SURF4, TAB1, TAF15, TAGLN2, TCP1, TECR, THRAP3, TIMM13, TIMM44, TIMM50, TIMMDC1, TM9SF2, TM9SF3, TM9SF4, TMA7, TMED10, TMED2, TMEM106B, TMEM109, TMEM192, TMEM223, TMEM33, TMEM41B, TMEM43, TMPO, TRMT112, TUBA4A, TUBB, TUBB1, TUBB4B, TUBB6, TUBB8, UBE2G2, UQCRH, VAMP7, VAPA, VCP, VIM, VKORC1L1, VPS45, VTI1B, WDR77, XPO1, XRCC6, YBX1, YIF1A, YIF1B, ZMAT2, ZRANB2

Column: 41467_2025_56931_MOESM4_ESM.xlsx-NKG7-TurboID_CD8_Filtered-Supplementary_Data_2_Related_to_Figure_4_BioSITe_Analysis_of_NKG7-Proximal_Proteins_by_TurboID
Genes (293): AAAS, ABCF1, ACBD3, ACBD5, AGFG1, AGPAT1, AHNAK, ALG3, ALG5, ANKLE2, AP2M1, AP3B1, AP3D1, APPL1, ARFGAP1, ARFGAP2, ARHGDIA, ARL6IP5, ARPC2, ATL3, ATP1A1, ATP2A2, ATP2B4, ATP6AP2, AUP1, BAG2, BAG3, BCAP31, BPNT1, BRIX1, BSG, BTF3, BZW2, CANX, CCDC47, CCT4, CDKAL1, CEMIP2, CERS2, CHCHD3, CHMP2B, CHMP7, CHP1, CISD1, CISD2, CKAP4, CLCC1, CLPTM1, CLPTM1L, CNNM3, CNP, COG4, COPB2, CRACR2A, CYB5A, DCTN2, DGKE, DHCR7, DHRS7, DLG3, DNAJC1, DNAJC13, DUSP3, DYNC1LI2, DYNLL1, EDF1, EEF1B2, EEF1G, EEF2, EHD1, EIF2B1, EIF3I, EIF3M, EIF4ENIF1, EIF4H, ELOVL1, ELP1, EMC7, EMD, EPB41, EPB41L2, ESYT1, EXOSC10, F11R, FAF2, FAM114A2, FKBP8, FLOT2, FNDC3A, GAMT, GCC1, GGA3, GOLGA3, GOLGA5, GOLGB1, GOPC, GOSR1, GOSR2, GRIPAP1, GTPBP10, HLA-C, HLA-E, HM13, HMOX2, HNRNPA2B1, HSD17B7, HSPA8, IGF2R, IST1, ITGA5, ITGB1, ITPR2, ITPRIP, KDSR, KTN1, LAMTOR1, LBR, LDHB, LEMD3, LMAN1, LPGAT1, LRRC59, LRRC8C, LSG1, MAGED2, MAP4, MARCKSL1, MIA3, MTDH, MTIF2, NACA, NDC1, NDRG1, NECAP2, NEMP1, NFXL1, NMD3, NPLOC4, NSDHL, NUDC, NUP133, NUP153, NUP155, NUP42, OSBPL11, OSBPL3, OSBPL8, OXA1L, OXR1, PAICS, PCNP, PFN1, PGRMC1, PGRMC2, PIK3R4, PIN4, PIP4P1, PLAA, PLCL2, PLEKHA1, PPP2R1A, PREB, PRKCH, PRRC2A, PSMC3, PSMD1, PSME3IP1, PSTPIP2, PTDSS1, PTPN1, RAB11B, RAB11FIP1, RAB11FIP5, RAB14, RAB18, RAB1A, RAB21, RAB29, RAB9A, RALA, RALGAPB, REEP5, RER1, RHOA, RPL14, RPL18, RPL22, RPL24, RPL26L1, RPLP2, RPN1, RPRD2, RPS11, RPS3A, RPS6, RPS9, RRAGC, RRBP1, RSRC2, RTN3, RUFY1, RUVBL1, SAR1A, SCAMP1, SCAMP3, SCFD1, SEC16A, SEC22B, SEC61B, SEC63, SF3A1, SH3GL1, SLC16A1, SLC2A1, SLC30A5, SLC33A1, SLC35E1, SLC3A2, SNAP23, SNAP29, SNX17, SNX9, SOAT1, SPAG9, SPART, SPCS1, SPECC1, SPTBN1, SPTLC1, SQSTM1, SRP19, SRP54, SRP9, SRPRA, SSR1, SSR3, STIM1, STIM2, STT3B, STX12, STX18, STX4, STX5, STX7, STX8, STXBP3, SYAP1, TAGLN2, TARDBP, TBL2, TEX264, TGOLN2, THEM6, TIMM44, TLN1, TMCO1, TMEM106B, TMEM201, TMEM209, TMPO, TMX1, TMX4, TNFAIP3, TNIK, TNRC6B, TOR1AIP1, TP53I11, TRAM1, TRAPPC8, TSC1, TTC1, TWF1, UBL4A, UBXN4, UGGT1, USE1, VAMP4, VAMP7, VAMP8, VAPA, VAPB, VAT1, VIPAS39, VKORC1L1, VMA21, VPS13C, VPS37A, VTI1B, WAC, WDR11, YIF1B, YKT6, ZC3HAV1
